Gene lists read by software from the paper's tables and supplementary files (Rummagene). Names were converted to human gene symbols, whatever the organism studied; row order is not kept.

Genes (56): ACIN1, ADGRB1, AKT1, ANAPC2, ANAPC5, ATP5F1D, ATP6V0A1, ATP6V0A2, ATP6V0B, ATP6V0D1, ATP6V1B2, ATP6V1G2, BAG1, BAX, BIRC2, BTRC, CAPNS1, CASP9, COX5B, COX7B, CTNNB1, FZR1, GPX4, GRB2, IGF1R, IP6K2, JUN, MAP2K4, NDUFA7, NDUFS8, NDUFV3, NFKBIB, PIK3CA, PIK3R2, PRKACB, PSMA3, PSMB5, PSMD14, SFN, STUB1, TAP2, THOP1, TP53, UBA1, UBE2D2, UBE2J1, UBE2Q1, UBE2S, UBE2V1, UCHL3, UQCRC1, USO1, USP11, USP22, USP5, YWHAB
Column: v1.xml-Table_3-Unnamed_0

Paper: PMC3032012
